Gene lists read by software from the paper's tables and supplementary files (Rummagene). Names were converted to human gene symbols, whatever the organism studied; row order is not kept.

Genes (90): ABL1, ACVR1B, AKT1, AKT2, ALK, AURKA, AURKB, AXL, BMPR2, BRAF, BTK, CDK16, CDK19, CDK2, CDK3, CDK7, CDK9, CHEK1, CHUK, COQ8A, CSF1R, CSNK1D, CSNK1G2, DCLK1, DYRK1B, EGFR, EPHA2, ERBB2, ERBB4, FGFR2, FGFR3, FLT3, GSK3B, IGF1R, IKBKB, INSR, JAK2, JAK3, KDR, KIT, MAP2K1, MAP2K2, MAP3K4, MAP3K9, MAPK10, MAPK11, MAPK14, MAPK3, MAPK8, MAPK9, MAPKAPK2, MARK3, MET, MKNK1, MKNK2, NTRK1, NUAK2, PAK1, PAK2, PAK4, PDGFRA, PDGFRB, PDPK1, PIK3C2B, PIK3CA, PIK3CG, PIM1, PIM2, PIM3, PLK1, PLK3, PLK4, PRKACA, PRKCE, PTK2, RAF1, RET, RIOK2, ROCK2, RPS6KA3, SRC, SRPK3, STK11, STK32C, TEK, TGFBR1, TSSK1B, TYK2, ULK2, ZAP70
Column: elife-103484-supp2.xlsx-a_-_scanEDGE_kinase_assay-Entrez_Gene_Symbol

Paper: PMC12629595
